Paper: PMC9886283 (part 65 of 238)
Gene lists read by software from the paper's tables and supplementary files (Rummagene). Names were converted to human gene symbols, whatever the organism studied; row order is not kept.

Column: Table1.XLSX-target_module_up_symbol-Unnamed_241
Caption: Click here for additional data file
Genes (2323): A4GALT AACS AAR2 AARS1 AARSD1 AATF ABCA1 ABCA6 ABCB4 ABCB7 ABCB9 ABCC1 ABCC5 ABCD2 ABHD4 ABHD6 ABI3BP ABT1 ACAA1 ACAD10 ACADS ACAP2 ACBD3 ACE ACKR1 ACKR4 ACLY ACOT11 ACOT7 ACOT9 ACSL5 ACTB ACTG2 ACTL6B ACTN3 ACTR1A ACVR1 ACVRL1 ACYP2 ADAM10 ADAM11 ADAM19 ADAM30 ADAP2 ADAT1 ADCY1 ADCY3 ADCY8 ADGRB3 ADGRE5 ADGRG1 ADGRL1 ADGRL4 ADO ADPGK ADPRH ADRB1 ADRB2 ADTRP AFDN AFG2B AGAP2 AGL AGO3 AGO4 AGPAT1 AGPAT4 AGR2 AHCYL1 AHCYL2 AIRIM AK4 AK5 AKAP17A AKAP6 AKAP8L AKAP9 AKR1C2 AKR1C3 AKR7A2 ALDH3A1 ALDOB ALDOC ALG5 ALG6 ALG8 ALMS1 ALS2CL AMDHD2 AMPD3 ANAPC13 ANAPC2 ANGPTL2 ANGPTL4 ANKHD1 ANKMY1 ANKRA2 ANKRD10 ANKRD12 ANKRD28 ANKRD6 ANO10 ANP32A ANP32B ANP32E ANXA1 ANXA10 ANXA6 ANXA7 ANXA9 AOAH AOC2 AP1M2 AP3B1 AP3M2 AP3S1 APBB3 APC2 APMAP APOBEC2 APOE APOL2 APOL3 APOO APPBP2 APRT AQP7 ARC AREL1 ARHGAP1 ARHGAP12 ARHGAP19 ARHGAP24 ARHGAP32 ARHGAP33 ARHGAP44 ARHGDIA ARHGEF1 ARHGEF10L ARHGEF17 ARHGEF2 ARHGEF26 ARHGEF7 ARID1A ARID4B ARID5B ARK2N ARL14 ARL15 ARL4C ARL6IP1 ARL6IP5 ARL8B ARMCX4 ARNT ARPC1A ARPC1B ARPC5 ARPC5L ARPP19 ARSA ARSB ASAP2 ASB13 ASF1B ASIC2 ASNSD1 ASPM ATAT1 ATF3 ATG12 ATG13 ATG2A ATG4A ATG4B ATMIN ATOSB ATP11B ATP13A3 ATP1A1 ATP1B1 ATP2B2 ATP5IF1 ATP5MC1 ATP5PD ATP6AP1 ATP6AP2 ATP6V0B ATP6V0E2 ATP6V1C1 ATP6V1G1 ATP7A ATPAF2 ATR ATXN7 AURKA AURKAIP1 AURKB AXIN1 AXL B3GALT4 B3GAT3 B4GALNT1 B4GAT1 BACE1 BACH1 BAG3 BAG4 BAG6 BAIAP2 BAZ1A BBOX1 BBS10 BBS9 BCAS1 BCAS3 BCCIP BCL2L11 BCLAF1 BDH2 BECN1 BEGAIN BET1L BEX4 BIN3 BIRC5 BLCAP BLMH BLNK BLTP2 BLVRA BLZF1 BMP1 BMP4 BMPR2 BNC2 BNIP3 BNIP3L BPHL BPNT2 BRCA1 BRD4 BRD8 BRMS1 BRPF1 BRWD1 BSN BST1 BST2 BTBD3 BTBD8 BTN2A2 BTRC BUB1 BUB1B BUB3 BUD23 BZW1 C19orf53 C1GALT1C1 C1orf159 C1orf174 C1orf21 C2CD2 C2CD5 C2orf42 C2orf68 C2orf72 C5AR1 C5orf15 C6orf47 C9orf78 CA11 CA4 CA5B CACNA1C CACNA1G CACYBP CADM1 CALCOCO1 CALCRL CALM3 CALU CAMTA2 CAPN11 CARF CARS1 CARS2 CASK CASP1 CASP10 CASP2 CASP8 CASP9 CAV2 CAVIN3 CBFB CBLB CBS CBX1 CBX3 CBY1 CCDC102B CCDC121 CCDC134 CCDC177 CCDC181 CCDC68 CCDC69 CCDC92 CCL11 CCL2 CCL23 CCL4 CCL8 CCNA1 CCNA2 CCNB2 CCND1 CCND3 CCNF CCNG1 CCNG2 CCNH CCNI CCP110 CCS CCT6A CCT6B CD151 CD163 CD1D CD320 CD33 CD37 CD44 CD52 CD59 CD7 CD74 CD81 CD84 CD99 CDA CDC23 CDC25A CDC25B CDC25C CDC40 CDC42BPA CDC50A CDC5L CDCA3 CDCA4 CDH13 CDH15 CDH2 CDH22 CDIP1 CDK12 CDK14 CDK19 CDK2 CDK5R1 CDK5R2 CDK5RAP3 CDK6 CDK7 CDKN1A CDKN2AIP CDKN3 CEBPA CEBPD CEBPG CEBPZ CEMIP2 CENPA CENPB CENPC CENPE CENPF CENPT CEP164 CEP170 CEP55 CEP68 CERK CES1 CFLAR CH25H CHD5 CHEK2 CHERP CHI3L1 CHMP1A CHMP2A CHMP3 CHMP6 CHN1 CHORDC1 CHP1 CHPF2 CHRD CHRNA10 CHRNB1 CIAO3 CIB1 CIDEA CIDEC CIITA CKAP5 CKB CKS2 CLCC1 CLCN7 CLDN1 CLDN5 CLEC10A CLEC16A CLEC1A CLEC2D CLIC2 CLIP4 CLK2 CLK4 CLN5 CLP1 CLPTM1 CLTCL1 CLUH CMC2 CMTM6 CMTR1 CNGA1 CNOT4 CNOT7 CNOT9 COA1 COA4 COL3A1 COL4A1 COL8A1 COLEC11 COLEC12 COMMD10 COMMD4 COMMD8 COPA COPB2 COPS2 COPS8 COPZ1 COPZ2 CORO1B COX11 COX5A COX7A1 COX7B CPEB3 CPED1 CPLANE1 CPTP CPVL CRBN CREB3L2 CRELD2 CREM CRHR1 CRIP1 CRISPLD2 CRTC1 CRYAB CRYBG2 CRYZL1 CSE1L CSF1 CSGALNACT1 CSNK2A2 CSRNP2 CSRNP3 CST6 CSTA CSTF2 CSTF2T CTDSP2 CTNNAL1 CTPS1 CTR9 CTRL CTSE CTSO CTSS CUL9 CUTC CXADR CXCL10 CXCL8 CXCR4 CYB561 CYB5R1 CYBB CYC1 CYFIP2 CYP11A1 CYP2D6 CYP4B1 CYP51A1 CYTH1 DAD1 DAG1 DAGLA DARS1 DARS2 DAXX DAZAP1 DBF4 DBF4B DBR1 DCAF16 DCAF17 DCK DCLK2 DCP1A DCP2 DCTD DDB2 DDI2 DDIT3 DDIT4 DDR1 DDR2 DDRGK1 DDX31 DDX46 DDX5 DDX54 DEFB1 DEK DENND2B DENND5A DENND5B DENR DES DET1 DFFB DGCR2 DGCR8 DGKA DGKG DGKI DHDDS DIAPH1 DIP2C DIPK2B DIS3 DKC1 DKK1 DLG3 DLGAP5 DMAC2 DMAC2L DMTF1 DNAAF2 DNAJB1 DNAJB14 DNAJB6 DNAJB9 DNAJC1 DNAJC11 DNAJC2 DNAJC24 DNAJC3 DNAJC9 DNMBP DNMT1 DNMT3B DOCK3 DOCK9 DOK5 DPH2 DPY19L4 DRAP1 DSC1 DSCC1 DST DTL DTX3 DUS1L DUSP11 DUSP26 DUSP5 DUT DXO DYM DYNC2H1 DYNLT3 DYRK1B DYRK3 E2F2 E2F8 E4F1 EAPP EBI3 EBNA1BP2 ECH1 ECHS1 ECPAS ECT2 EDEM1 EDRF1 EED EEF1A1 EEF1B2 EEF1E1 EEIG1 EFCAB14 EFCC1 EFNB2 EGF EHHADH EIF1 EIF2S1 EIF3B EIF3F EIF3M EIF4EBP1 EIF4G3 EIF5 EIF5A ELAVL1 ELMO2 ELMO3 ELP5 EMC3 EMD EML3 EMP1 EMSY ENAH ENDOD1 ENOX1 ENTPD4 ENTREP2 ENTREP3 EPB41L4A EPCAM EPHB1 EPHB2 EPN2 EPRS1 EPS15L1 EPS8L2 ERAP2 ERBB2 ERBB3 ERBB4 ERG28 ERGIC2 ERH ERMAP ERO1A ERP29 ESF1 ESR1 ESR2 ESRRA ETAA1 ETV1 ETV3 EVL EXO1 EXOC2 EXOSC8 EXOSC9 EXT2 EYA3 EZH1 EZH2 F10 F13A1 FA2H FABP4 FAF1 FAIM FAM111A FAM168A FAM20B FAM216A FAM32A FANCG FARP1 FAS FASTK FASTKD4 FAT1 FAU FBXL18 FBXO2 FBXO28 FBXO7 FCER1G FCHSD2 FDX1 FEM1C FEN1 FERRY3 FEZ2 FGD6 FGF12 FGFBP1 FGFR3 FH FHIP2B FHL2 FHOD1 FICD FKBP14 FKBP15 FKBP3 FLOT1 FLT4 FMOD FNDC4 FNTA FOLR2 FOLR3 FOSL1 FOXD2 FOXE1 FOXF2 FOXJ3 FOXN1 FOXO1 FOXO3 FOXO4 FOXP3 FRMPD4 FRY FRZB FTH1 FUS FZD2 FZD3 FZD7 FZD9 G0S2 G3BP1 GAA GAB1 GABARAPL1 GABBR2 GABPA GABPB1 GABRA4 GABRB1 GABRG2 GABRG3 GADD45A GAL3ST4 GALK2 GALNS GALNT1 GALNT11 GALNT3 GAMT GAN GAP43 GARRE1 GATD3 GCC1 GCLM GDAP1 GDAP2 GDI2 GDPD5 GFOD1 GFOD2 GFPT1 GFUS GGA2 GGH GGNBP2 GINS1 GIPC1 GJA4 GJC1 GK3 GLA GLB1 GLDC GLI2 GLRX3 GLRX5 GLT8D2 GMDS GNA14 GNA15 GNAI1 GNAQ GNB2 GNB5 GNG12 GNG13 GOLPH3 GPALPP1 GPATCH2L GPC1 GPC5 GPER1 GPR132 GPR143 GPR157 GPR161 GPR162 GPR37 GPR63 GPR87 GPRASP1 GPSM3 GPX3 GRAMD1B GRAMD2B GRB10 GRHPR GRIA4 GRIK1 GRIK4 GRIN1 GRK4 GRM1 GRM3 GRM5 GRTP1 GSPT1 GSS GSTA4 GSTK1 GSTM4 GTF2B GTF2F2 GTF2H1 GTF2H5 GTF3C2 GTF3C4 GTPBP1 GTPBP4 GTPBP8 GUSB GYS1 H2AC18 H2AC6 H2BC11 H2BC12 H2BC21 H2BC5 H3-3B HAGH HARS1 HAUS3 HAUS4 HAUS6 HAX1 HBB HCFC2 HCLS1 HDAC4 HDAC5 HDAC6 HDGF HDLBP HEATR3 HECA HECTD3 HEMK2 HEPH HERC3 HERC6 HERPUD1 HEXA HGSNAT HIBCH HIF1AN HINFP HINT1 HIPK1 HIVEP1 HLA-A HLA-DMA HLA-DPA1 HLA-DQB2 HLA-DRA HLTF HMG20A HMG20B HMGA1 HMGA2 HMGCR HMGN1 HMGXB4 HMOX1 HNRNPA1 HNRNPA3 HNRNPAB HNRNPD HNRNPH3 HNRNPK HOMER3 HOOK2 HOXA2 HOXA4 HOXC6 HPCA HPCAL1 HPS1 HR HRH1 HRH3 HROB HS2ST1 HS3ST3A1 HSD11B2 HSD17B14 HSD17B3 HSDL2 HSPA12A HSPA1A HSPA9 HSPB3 HSPH1 HTN3 HUS1 HYAL4 HYOU1 IARS1 IBTK ICA1 ICAM1 ICAM3 ICAM5 ICMT ICOSLG ID2 ID3 IDE IDH3B IDI1 IER3 IER5 IFFO1 IFI6 IFIT1 IFIT2 IFNAR1 IFRD1 IFT140 IFT38 IFT46 IGF2BP3 IGF2R IGFBP5 IGFBP6 IGHMBP2 IKBKB IKBKG IKZF1 IL10RA IL13RA1 IL18R1 IL1B IL2RG IL3RA IL6R ILKAP IMP3 IMP4 IMPDH2 ING2 ING4 INHBA INPP5B INPP5D INTS11 IPCEF1 IPO5 IPO9 IPPK IRAK1 IRF9 IRS1 IRX5 ISCA1 ISCU ISOC2 IST1 ISYNA1 ITGA1 ITGAM ITGAV ITGB1BP1 ITGB5 ITSN2 JADE1 JADE2 JAG1 JAK2 JCHAIN JMJD1C JMJD4 JPH2 JUNB KANK3 KAT2B KAT6A KAT6B KATNIP KBTBD11 KCMF1 KCNA1 KCNC1 KCNC4 KCND1 KCNH6 KCNIP2 KCNJ4 KCNJ9 KCNK10 KCNMB1 KCNMB4 KCTD13 KCTD15 KCTD17 KCTD20 KCTD5 KCTD9 KDM2A KDM5A KDM5C KDM6A KDM6B KEAP1 KERA KHDC4 KHDRBS2 KIAA0319 KIAA0753 KIF13B KIF14 KIF17 KIF18B KIF20A KIF21B KIF2A KIF2C KIF5A KIF5C KIFAP3 KIFC1 KIT KLC2 KLF10 KLF8 KLF9 KLHDC10 KLHDC2 KLHDC3 KLHL21 KLHL9 KLK1 KLK7 KLKB1 KMT2B KPNA2 KPNA5 KPNA6 KRR1 KRT10 KRT19 KRT6B KRT7 KYAT3 KYNU LACTB2 LAD1 LAIR1 LAMA3 LAMB1 LAMB2 LAPTM4A LASP1 LCAT LCN2 LDB2 LDB3 LEPR LFNG LGALS2 LGALS8 LGMN LIG1 LIG4 LILRB2 LIMK1 LIN37 LIN7B LIPA LLGL1 LMO2 LMO3 LMOD1 LPGAT1 LPIN1 LPL LRIF1 LRIG2 LRP10 LRP12 LRP1B LRP2 LRRC15 LRRC20 LRRC32 LRRK1 LRRN2 LSM1 LSM12 LSM3 LSM4 LSM6 LSR LTF LUZP1 LYN LYRM4 LYST LZTR1 MAB21L4 MACROD1 MADCAM1 MAGED1 MAK16 MAL MAN2B1 MAP1A MAP1LC3B MAP2K5 MAP3K10 MAP3K4 MAP4K3 MAP7 MAPK10 MAPK1IP1L MAPK8IP2 MAPKAPK2 MAPRE2 MARCKSL1 MARF1 MAST1 MAST2 MATN1 MAU2 MBD4 MBNL1 MBNL2 MBTD1 MBTPS1 MC4R MCFD2 MCL1 MCM2 MCM9 MCOLN1 MCPH1 MCTS1 MCUR1 MDH1 ME2 MECR MED20 MED24 MEF2C MELK MEPCE METTL18 METTL22 METTL2B MEX3C MFGE8 MFN2 MFNG MGAT1 MICAL2 MICALL1 MID2 MIER2 MINDY1 MKI67 MLH3 MLX MMD MME MMP1 MMP12 MMP15 MMP19 MMS19 MN1 MNAT1 MNX1 MOAP1 MOB1A MOB3B MOCS1 MOCS3 MOK MOSPD1 MPC2 MPHOSPH10 MPHOSPH6 MPHOSPH9 MPPE1 MPZ MRC2 MRNIP MRPL16 MRPL17 MRPL20 MRPL3 MRPL42 MRPL46 MRPS18B MRPS28 MRPS30 MRPS31 MRPS33 MRPS34 MRPS35 MRTFB MSH6 MSL1 MSRA MSRB2 MTFR1 MTHFD2 MTIF2 MTMR2 MTOR MTRR MTSS2 MVD MX1 MXD4 MXI1 MYB MYBL2 MYC MYCBP2 MYD88 MYF5 MYL12A MYLIP MYLK MYO16 MYO5A MYOZ1 N4BP3 NAAA NAALAD2 NAB2 NADSYN1 NAGA NALF1 NAP1L1 NAPA NARS2 NAXD NBR1 NCAPG NCAPG2 NCAPH NCOA3 NCOA4 NCSTN NDRG3 NDST3 NDUFA1 NDUFA3 NDUFA6 NDUFAF3 NDUFB3 NDUFB8 NDUFS3 NDUFS6 NECAB2 NECAP1 NETO2 NEU3 NEUROD2 NEUROD6 NF2 NFATC1 NFATC4 NFE2L2 NFIL3 NFKB2 NFKBIA NFKBIB NFKBIE NFYA NGDN NGLY1 NID1 NIPA2 NIPAL3 NIPBL NIPSNAP1 NIT2 NLGN4Y NMB NME7 NMRK1 NNT NOAZFP NOC3L NOCT NOL6 NOLC1 NOP16 NOP53 NOSIP NOTCH1 NPC1 NPM3 NPY NR1H2 NR2E1 NR3C1 NR4A3 NR6A1 NRDC NRL NRXN2 NSMCE4A NT5DC2 NT5E NTM NUCB2 NUCKS1 NUDC NUDT6 NUP205 NUP37 NUP42 NUP43 NUP62 NUP85 NUP93 NXF1 NXPH4 OASL OAT ODC1 OGDHL OGG1 OIP5 OMD OPLAH OR10H3 OR12D3 ORAI3 ORMDL2 OS9 OSBPL3 OSBPL9 OSER1 OSGIN1 OTUD3 OVOL2 OXLD1 P2RX1 P2RX5 P2RY2 P4HA2 P4HTM PABPC4 PACC1 PAF1 PAFAH1B1 PAFAH2 PAK1 PAK4 PANK3 PANX1 PAPOLG PARD6A PARP11 PARP4 PARP6 PARP8 PAXBP1 PBK PBX1 PCBD1 PCDH7 PCDHGC3 PCGF3 PCK2 PCLAF PCM1 PCSK7 PCYOX1 PDCD5 PDE1B PDE5A PDE7B PDE8A PDHB PDIA5 PDK4 PDLIM1 PDLIM2 PDLIM3 PDLIM4 PDPR PDS5A PDS5B PDYN PDZD8 PEBP1 PECR PELO PEMT PENK PERP PEX10 PEX11A PEX3 PEX5L PFAS PFKL PFKM PFKP PGGHG PGLS PGPEP1 PGRMC1 PHF1 PHF2 PHKB PHKG1 PHKG2 PIAS3 PIGB PIGK PIGV PIK3C3 PIK3CA PIP4K2B PITPNA PKD1 PKIA PKIG PKM PKNOX2 PKP2 PLA2G12A PLA2G15 PLA2G3 PLAGL2 PLAU PLCB3 PLCE1 PLD2 PLEKHB2 PLEKHG3 PLEKHG6 PLEKHH3 PLEKHJ1 PLEKHO2 PLK1 PLLP PLOD1 PLP2 PLPBP PLPP3 PLPPR4 PLS1 PLSCR1 PLSCR3 PLXNA3 PLXNB3 PLXND1 PMEPA1 PML PMS1 PNISR PNKP PNMA1 PNP PNPLA3 PNRC1 PODXL2 POF1B POFUT2 POLD1 POLD2 POLD3 POLD4 POLDIP2 POLE2 POLI POLL POLR2C POLR2G POLR3G POMGNT1 POMT2 POP1 POP5 POPDC2 POSTN POT1 POU6F1 PPA2 PPARA PPARD PPARGC1A PPCDC PPFIA3 PPFIBP1 PPIA PPIH PPOX PPP1R10 PPP1R12A PPP1R12B PPP1R13B PPP1R15A PPP1R8 PPP2CB PPP2R2A PPP2R3C PPP2R5B PPP6R2 PPT2 PQBP1 PRAMEF10 PRCP PRDM1 PRDM2 PRDX1 PRDX4 PRG4 PRKAA2 PRKAB1 PRKCD PRKCG PRKCH PRKCQ PRKD2 PRKX PRMT1 PROM1 PRORP PROZ PRPF18 PRPS1 PRR15L PRR36 PRR5 PRR7 PRRG2 PRSS16 PRSS21 PRUNE1 PSAP PSAT1 PSG2 PSKH1 PSMA3 PSMA4 PSMB1 PSMC1 PSMD10 PSMD4 PSMD9 PSME3IP1 PSMG2 PTBP2 PTCH2 PTDSS1 PTDSS2 PTGER4 PTGES PTK2B PTMA PTOV1 PTP4A2 PTPA PTPN1 PTPN12 PTPN2 PTPN22 PTPN7 PTPRB PTPRD PTPRF PTPRH PTPRO PTPRZ1 PTRH2 PTTG1 PUDP PUM1 PWP1 PXMP2 PXN PYCARD QDPR RAB11A RAB11B RAB11FIP1 RAB11FIP2 RAB20 RAB21 RAB26 RAB27A RAB33B RAB3B RAB4A RAB6A RAB6B RACGAP1 RAD21 RAD51 RAD9A RAMP2 RANBP10 RANBP2 RAP1A RAPSN RARG RASAL1 RASGRF1 RASL11B RASSF2 RASSF8 RBBP4 RBKS RBM14 RBM15 RBM42 RBM4B RBM8A RCHY1 RDH11 RDH14 RDH5 RDX REEP4 REL RELA RELB RELN RENBP RER1 RFNG RFX2 RGL1 RGS20 RHCE RHEB RHOA RHOBTB3 RHOH RIC3 RIGI RIPK1 RIT1 RLF RMC1 RMND5A RNF10 RNF103 RNF122 RNF123 RNF130 RNF19B RNF24 RNF25 RNF31 RNF6 RNPEP RNPS1 ROBO4 ROCK1 ROGDI ROR2 RPA1 RPA2 RPA3 RPA4 RPE RPH3AL RPL13A RPL15 RPL18 RPL26 RPL29 RPL34 RPL35 RPL35A RPL36AL RPL37A RPL39L RPL6 RPP30 RPRM RPS15A RPS20 RPS3 RPSA RRAGC RRAS RRBP1 RRP1B RRP8 RRS1 RSAD1 RSAD2 RSF1 RSRC2 RSU1 RTCA RTL8A RTRAF RUFY3 RUNDC3B RUVBL1 RUVBL2 RXYLT1 RYR1 RYR2 S1PR5 SACM1L SAE1 SAP30BP SAR1A SAT1 SATB1 SBF1 SBSPON SCAF8 SCARB1 SCCPDH SCD SCGN SCLY SCN1A SCN4A SCN8A SCP2 SCUBE2 SDC3 SDHAF1 SDHB SEC22A SEC23IP SEC24A SEC61A1 SEC61A2 SEC63 SECISBP2L SEH1L SELENOT SELL SEMA3B SEMA3F SEMA4A SEMA4C SEMA4G SEMA6C SEPHS1 SERINC5 SERPINA1 SERPINB6 SERPINE1 SERPINF1 SESN1 SETD4 SF3B3 SFN SFPQ SFXN1 SGCA SGCB SGPL1 SGSM3 SH3BGRL SH3GL2 SH3GL3 SH3PXD2A SHC1 SHCBP1 SHFL SHLD2 SHMT2 SHOC2 SIGLEC7 SIGLEC9 SIGMAR1 SIL1 SIPA1 SIRPA SIRT2 SIRT4 SIRT5 SIVA1 SKIC2 SKIC8 SKP1 SLC11A1 SLC11A2 SLC12A6 SLC16A10 SLC16A3 SLC17A5 SLC1A3 SLC20A1 SLC24A2 SLC25A10 SLC25A13 SLC25A14 SLC25A24 SLC25A32 SLC25A46 SLC27A2 SLC27A3 SLC27A6 SLC29A3 SLC2A11 SLC2A6 SLC2A8 SLC35A1 SLC35C1 SLC35E2B SLC35F6 SLC35G2 SLC36A1 SLC37A4 SLC38A12 SLC39A14 SLC4A1AP SLC4A3 SLC4A4 SLC67A1 SLC67A2 SLC6A1 SLC6A12 SLC6A13 SLC6A9 SLC7A11 SLC7A6 SLC7A7 SLCO1C1 SLCO3A1 SLIT1 SLIT3 SLITRK2 SLTM SMAD2 SMAD3 SMAD5 SMAD9 SMARCC1 SMARCD2 SMARCE1 SMC1A SMC3 SMIM7 SMOX SMPD1 SMPD3 SMS SMTN SMUG1 SMURF1 SNAP25 SNAP91 SNAPC1 SNCB SNED1 SNRNP25 SNRPD1 SNRPE SNRPF SNUPN SNX11 SNX13 SNX5 SNX6 SOAT1 SOCS2 SORD SORT1 SOS2 SOX18 SOX2 SOX4 SP110 SP140L SPAG4 SPAG7 SPCS3 SPDEF SPDL1 SPEG SPI1 SPINT1 SPON2 SPR SPRED2 SPRY4 SQLE SQOR SQSTM1 SRC SREK1IP1 SRGAP3 SRI SRM SRP54 SRP72 SRPRB SRSF7 SS18L2 SSBP1 SSBP2 SSR1 SSX7 ST3GAL1 ST3GAL2 ST6GALNAC2 ST7 ST8SIA1 STAG2 STAP2 STAR STAT3 STC1 STIMATE STK10 STK25 STMN1 STMN2 STN1 STRN STX10 STX6 STXBP3 STXBP5L SUCO SULT1A2 SUPT16H SUPT4H1 SUPT7L SUV39H1 SUZ12 SVEP1 SYK SYN1 SYNCRIP SYNDIG1 SYNGR1 SYNGR3 SYNJ1 SYT5 SZRD1 TAC3 TACC2 TACC3 TAF1 TAF1C TAF4B TAF5L TALDO1 TANC2 TANK TAOK2 TAP1 TAPBP TAS2R16 TASOR2 TATDN2 TBC1D17 TBC1D31 TBC1D4 TBC1D5 TBC1D8 TBC1D8B TBC1D9 TBCC TBL1X TBL2 TBPL1 TBX1 TBX5 TBX6 TBXA2R TCEA2 TCF21 TCF7L1 TCIRG1 TCP11L1 TCTA TCTN1 TDG TDP1 TDRD7 TECPR2 TECR TEK TELO2 TERT TESK2 TEX264 TEX30 TF TFEB TFEC TGFB1I1 TGFBR2 TGM2 THBS4 THOP1 THTPA TIAL1 TICAM1 TIGAR TIMM10 TIMM17B TIMM22 TIMM44 TIMM8A TIMP2 TIPARP TIPIN TJP1 TLCD3A TLE3 TLR4 TM2D3 TM4SF1 TMC6 TMCO1 TMCO6 TMED10 TMEM109 TMEM115 TMEM126B TMEM127 TMEM131 TMEM134 TMEM135 TMEM140 TMEM151B TMEM158 TMEM160 TMEM176B TMEM177 TMEM204 TMEM208 TMEM242 TMEM258 TMEM267 TMEM39A TMEM40 TMEM41B TMEM50A TMEM50B TMEM59L TMEM80 TMEM87A TMEM97 TMLHE TMOD2 TMPO TMX1 TNC TNFAIP6 TNFRSF10D TNFRSF12A TNIP2 TNNI3K TNNT3 TNS3 TOB1 TOMM40 TOP1 TOP3A TOR3A TP53BP2 TP53I3 TPCN1 TPK1 TPM1 TPRKB TPX2 TRA2B TRAF1 TRAF4 TRAK2 TRAM2 TRAPPC6A TREM1 TRHDE TRIB2 TRIM13 TRIM23 TRIM44 TRIM45 TRIM46 TRIM52 TRIM62 TRIP12 TRIP4 TRMO TRMT112 TRMT61A TRMU TROAP TRPC6 TRPV2 TSC22D2 TSC22D3 TSC22D4 TSEN34 TSG101 TSGA10 TSHZ2 TSLIG2 TSLIG3A TSNAX TSPAN1 TSPAN3 TSPAN4 TSPAN5 TSPAN8 TSPOAP1 TSPYL1 TSPYL2 TSSC4 TTC22 TTF2 TTPAL TUBA8 TUBB TUBB4A TUBB4B TUBGCP2 TUBGCP4 TUBGCP5 TUSC2 TUT7 TXK TXNL4A TXNRD1 TYK2 U2AF1 U2SURP UBA7 UBAC1 UBE2E1 UBE2G2 UBE2H UBE2J1 UBE2L3 UBE2S UBL3 UBQLN2 UBXN1 UBXN4 UFM1 UIMC1 ULK1 UNC119B UNC5B UNG UQCR10 UQCR11 URB1 URM1 USB1 USP1 USP11 USP12 USP19 USP20 USP34 USP6NL USP7 USP8 UTP11 UTP18 UTRN UVRAG VAPB VAT1 VAV1 VAV3 VCPKMT VEGFB VGF VIPAS39 VKORC1 VPS11 VPS16 VPS37C VPS4A VPS52 VPS8 VRK1 WASF2 WASHC5 WDFY3 WDHD1 WDR33 WDR41 WDR44 WDR45 WDR46 WDR47 WDR48 WDR7 WDR76 WDTC1 WFDC2 WFS1 WHR1 WIF1 WNT11 WNT5B WWC1 WWP1 WWTR1 XPNPEP1 XPO1 XPO6 XPO7 XRCC5 YEATS2 YIPF2 YIPF3 YPEL5 YRDC YTHDF1 YY1AP1 ZBED2 ZBED8 ZBTB11 ZBTB16 ZBTB17 ZBTB3 ZBTB44 ZBTB6 ZCCHC2 ZCWPW1 ZDHHC17 ZDHHC4 ZDHHC6 ZER1 ZFAND6 ZFC3H1 ZFHX2 ZFP2 ZFP36 ZFP69B ZFPM2 ZFTRAF1 ZIC1 ZKSCAN8 ZMAT3 ZMPSTE24 ZMYND10 ZNF10 ZNF107 ZNF117 ZNF135 ZNF142 ZNF154 ZNF180 ZNF202 ZNF211 ZNF222 ZNF225 ZNF235 ZNF24 ZNF248 ZNF264 ZNF268 ZNF274 ZNF318 ZNF331 ZNF33B ZNF34 ZNF350 ZNF423 ZNF430 ZNF440 ZNF444 ZNF446 ZNF451 ZNF473 ZNF623 ZNF629 ZNF638 ZNF652 ZNF667 ZNF696 ZNF74 ZNF839 ZNRD2 ZWILCH ZZEF1

Column: Table1.XLSX-target_module_up_symbol-Unnamed_242
Caption: Click here for additional data file
Genes (2284): AADAC AAK1 AATF ABAT ABCA7 ABCA8 ABCB1 ABCB6 ABCC10 ABCC5 ABCD3 ABHD10 ABHD17B ABHD3 ABHD4 ABHD6 ABT1 ACAA1 ACAT1 ACBD3 ACE ACIN1 ACKR4 ACLY ACOT11 ACP1 ACTN3 ACTR10 ACTR1B ACTR5 ACTR6 ACVR1 ACYP2 ADAM10 ADAM11 ADAM8 ADAMTS6 ADAMTSL4 ADAT1 ADCY3 ADGRB3 ADGRE5 ADGRG1 ADK ADO ADRB2 ADRM1 AEBP1 AEN AFF4 AFG2B AFG3L2 AGAP2 AGL AGO3 AGO4 AGR2 AHDC1 AIRIM AK1 AK2 AKAP17A AKAP7 AKAP9 AKIRIN1 AKR7A2 AKT1 AKT3 ALAS1 ALDH1A1 ALDH9A1 ALDOC ALG3 ALG6 ALKBH1 ALPK3 AMD1 AMDHD2 AMMECR1 AMT ANAPC15 ANAPC5 ANGEL2 ANKLE2 ANKMY1 ANKRA2 ANKRD10 ANKRD11 ANKRD12 ANKRD2 ANKRD26 ANKS1A ANO2 ANP32B ANP32E ANXA7 ANXA9 AOC2 AOC3 AP1G1 AP2M1 AP3B1 AP3D1 AP4S1 AP5Z1 APBB2 APEX2 APIP APOBR APOE APPBP2 AQP4 ARHGAP1 ARHGAP45 ARHGEF10 ARHGEF2 ARHGEF26 ARHGEF7 ARID4A ARID5B ARIH2 ARK2N ARL15 ARL4C ARL6IP1 ARL6IP5 ARMC9 ARMCX2 ARMCX4 ARMCX5 ARMCX6 ARMH3 ARPC1A ARPP19 ARRB2 ARSB ART4 ARVCF ASAH1 ASAP2 ASCC2 ASCC3 ASCL1 ASF1A ASF1B ASH1L ASH2L ASNS ASNSD1 ASPA ATAD2 ATF3 ATF4 ATF7IP ATG13 ATG2A ATG4A ATG5 ATG9A ATIC ATP1B1 ATP1B2 ATP2B3 ATP2C1 ATP5MC1 ATP5PB ATP5PO ATP6V0A2 ATP6V0B ATP6V0E1 ATP6V1C1 ATP6V1E1 ATP6V1G1 ATP7A ATPAF2 ATR ATRNL1 ATXN10 AURKA AURKAIP1 AXIN1 B2M B3GAT1 B4GAT1 BABAM1 BACE2 BACH1 BAG4 BANF1 BANP BAZ1A BAZ1B BBLN BBS10 BCL2L13 BCL2L2 BCL6 BCL7A BCL7B BCLAF1 BCS1L BECN1 BEGAIN BEX4 BIK BIRC5 BLCAP BLM BLMH BLNK BLTP2 BLVRA BMAL1 BMP4 BNIP3 BNIP3L BPHL BRAP BRCA1 BRD8 BRD9 BRINP2 BRSK2 BSN BST2 BTBD1 BTBD2 BTN2A1 BTN3A3 BTRC BUB1 BUB1B BUB3 BZW1 C10orf88 C11orf58 C11orf68 C1GALT1C1 C1RL C1S C1orf159 C1orf216 C2CD2 C2CD2L C2CD3 C3AR1 C5 C6orf62 CA4 CAB39 CACNA1G CACNA1H CACNA1I CACNG2 CACNG3 CADPS2 CALM3 CAMK2G CAMKV CAMTA2 CAP1 CAPG CAPN11 CAPNS1 CARD10 CARM1 CARMIL1 CARS1 CASC3 CASK CASP10 CASP2 CASP7 CASQ2 CAT CAV2 CBLB CBR3 CBX3 CCDC170 CCDC28A CCDC59 CCDC90B CCDC91 CCDC92 CCDC93 CCL11 CCL2 CCNA1 CCNA2 CCNC CCND1 CCND3 CCNE2 CCNF CCNH CCNJ CCNL1 CCNL2 CCP110 CCR4 CCS CCSER2 CCT4 CCT7 CD151 CD164 CD209 CD36 CD3G CD4 CD44 CD46 CD63 CD74 CD86 CDADC1 CDC123 CDC14B CDC25A CDC25B CDC37 CDC42EP1 CDC45 CDCA3 CDCA4 CDH13 CDH2 CDH22 CDHR1 CDIP1 CDK1 CDK12 CDK14 CDK19 CDK2 CDK3 CDK5RAP3 CDK6 CDK7 CDKAL1 CDKL3 CDKN1A CDKN3 CDV3 CEBPA CEBPD CEBPG CEBPZ CELSR3 CEMIP2 CEND1 CENPE CENPF CENPI CENPM CEP104 CEP112 CEP164 CEP250 CEP295 CEP43 CEP68 CEP70 CERK CES1 CETP CFAP46 CFAP69 CFB CFH CFLAR CHEK2 CHGA CHI3L2 CHKB CHMP1B CHMP2A CHMP6 CHMP7 CHRNA10 CHTOP CIAO3 CIITA CIRBP CKAP5 CLCA2 CLCC1 CLCN3 CLDN7 CLEC10A CLEC11A CLEC1A CLEC2D CLEC3B CLEC5A CLIC5 CLIP4 CLMN CLPX CMTM6 CNNM2 CNOT1 CNOT4 CNOT7 CNPY2 CNPY3 CNR2 CNTN1 CNTRL COASY COBLL1 COG2 COL13A1 COL1A2 COL5A3 COL8A1 COMMD3 COMMD4 COPA COPB1 COPB2 COPG1 COPZ1 COQ10B CORO1C CORO2A COX17 COX5A COXFA4 CPED1 CPLANE1 CPNE6 CPTP CPVL CRADD CRB1 CRBN CRCT1 CREG1 CRELD1 CRELD2 CRIP1 CRIP2 CRISP2 CRLF3 CRMP1 CRTAM CRTAP CRTC1 CSE1L CSF2 CSF3 CSGALNACT1 CSNK1E CSPP1 CSRNP3 CSTB CSTF2 CTNNAL1 CTNNBIP1 CTNS CTPS1 CTR9 CTSO CTTN CUBN CUL3 CUX2 CWF19L1 CXCL12 CXCL8 CXCR4 CYB5R1 CYBC1 CYBRD1 CYTH1 DAG1 DAP DAPK1 DAPP1 DARS2 DAXX DBF4 DBT DCAF1 DCAF11 DCHS1 DCK DCN DCTN2 DCTN5 DCUN1D4 DCXR DDIT3 DDIT4 DDO DDOST DDR1 DDRGK1 DDX18 DDX41 DDX42 DDX46 DDX54 DECR1 DECR2 DELE1 DENND1C DENND2D DENND5A DENR DEPP1 DESI2 DFFA DFFB DGCR2 DGKA DHCR24 DHDDS DHRS3 DHRS7B DHRS9 DHX29 DHX58 DIP2C DKC1 DLG1 DLGAP4 DLGAP5 DMAC2L DMPK DNAAF2 DNAJA1 DNAJB1 DNAJB2 DNAJC11 DNAJC15 DNAJC22 DNAJC9 DNALI1 DNASE1L1 DNM1 DNM3 DNMT1 DNMT3B DOCK4 DOCK6 DOLK DOP1B DPF1 DPH2 DPH5 DPM1 DPM2 DPP6 DRAM1 DRICH1 DSE DSTN DSTYK DTL DTX3 DUS1L DUSP14 DUSP3 DUSP5 DUSP7 DUT DYNC1LI2 DYNC2I1 DYNLT1 DYRK1A DYRK3 DZIP1 E2F2 E2F4 E4F1 EAPP EBAG9 EBF2 EBLN2 EBNA1BP2 EBP ECD ECH1 ECI2 EDA EDEM1 EED EEF1AKMT3 EEIG1 EFCAB14 EFHD1 EFHD2 EFNB3 EFR3B EGF EGLN1 EHMT1 EIF2AK3 EIF2B1 EIF3B EIF3F EIF4A1 EIF4A3 EIF4B EIF4G1 EIF4G2 EIF5B ELL ELOVL2 EMC1 EMCN EML3 EMP3 EMSY ENDOG ENOSF1 ENPP1 ENTPD1 ENTPD3 ENTPD4 ENTPD7 ENTR1 ENTREP2 EOLA2 EP300 EPAS1 EPB41L2 EPCAM EPHA1 EPHA3 EPHA5 EPHB1 EPHB2 EPM2A EPN2 EPRS1 ERAP2 ERBB3 ERG28 ERH ERI3 ERICH1 ERMP1 ERN1 ERO1A ERO1B ESD ESR2 ESRP2 ESRRA ETFA ETFB ETFDH ETNPPL ETS2 EVL EXO1 EXOC2 EXOC7 EXOSC8 EXOSC9 EXPH5 EZH2 F10 F12 F3 FABP3 FADD FADS1 FADS3 FAIM FAM107A FAM111A FAM114A1 FAM13A FAM149A FAM149B1 FAM216A FAM50A FAM53C FANCG FARP1 FAT1 FBN2 FBXL18 FBXO11 FBXO41 FCGR2B FCRL2 FDXR FERMT2 FGF12 FGF5 FHL2 FHL3 FHOD3 FICD FKBP14 FKBP3 FKBP9 FLRT3 FLT4 FMNL1 FN1 FNBP4 FOXF2 FOXG1 FOXJ2 FOXJ3 FOXO4 FPR1 FRAT1 FRMD4A FRMPD4 FRS2 FRS3 FRYL FSD1 FTSJ3 FUT1 FZD7 G3BP1 GAA GABARAPL2 GABPB1 GABRA1 GABRA2 GABRA4 GABRB3 GABRP GAD2 GADD45A GAL3ST4 GALNT1 GALNT2 GAN GATA2 GATA3 GCC2 GCHFR GCLC GDAP1 GDPD5 GET1 GET3 GFOD1 GFPT1 GGCT GGNBP2 GID4 GIMAP6 GIN1 GINS1 GINS2 GJA5 GLB1 GLOD4 GLRX5 GLT8D1 GLT8D2 GMDS GNA11 GNA15 GNAI1 GNB1L GNB2 GNB5 GNG13 GNG3 GNL2 GNL3 GNPDA1 GOLGA3 GOLT1B GPATCH8 GPBP1L1 GPC1 GPD1L GPER1 GPM6B GPN3 GPR137B GPR143 GPR153 GPR157 GPR161 GPR176 GPR37L1 GPR87 GPRASP1 GPRASP3 GPRC5A GPX3 GRAP GRB10 GRB2 GRIK4 GRIN1 GRN GRWD1 GSDMD GSE1 GSN GSTA3 GSTK1 GSTM3 GSTP1 GTF2A2 GTF2B GTF2E1 GTF3C3 GTPBP2 GTPBP4 GTSE1 GYG2 H2AC18 H2AC6 H2AJ H2BC11 H2BC21 H2BC5 H2BC9 H6PD HADH HAPLN2 HARS1 HBP1 HCCS HDAC2 HDAC4 HDAC5 HDAC6 HECTD3 HECTD4 HEMK2 HERC2 HERC6 HES2 HEXA HIGD2A HIVEP1 HK1 HK2 HK3 HLA-DOB HLA-DPA1 HLA-DRA HLTF HMG20A HMGA1 HMGA2 HMGCR HMGCS1 HMGN1 HMOX1 HNRNPA2B1 HNRNPDL HNRNPF HNRNPL HNRNPUL1 HOMER3 HOXC10 HOXC6 HOXC8 HOXD11 HP HPS1 HRAS HRK HS2ST1 HSD11B2 HSD17B10 HSPA13 HSPA14 HSPA1A HSPA1L HSPA4 HSPA6 HSPB7 HSPBAP1 HSPD1 HSPE1 HSPH1 HTR1E HTRA1 HUS1 HYAL3 HYOU1 IARS1 IBTK ICAM1 ICAM3 ICAM5 ICMT ICOSLG ID2 IDE IDI1 IDS IFFO1 IFI27 IFI44 IFIT1 IFIT3 IFITM2 IFNAR1 IFNAR2 IFNGR1 IFT122 IFT22 IFT25 IGF2BP2 IGHMBP2 IGSF9B IKBKB IKBKE IKZF1 IKZF2 IL10RA IL10RB IL11RA IL13RA1 IL15RA IL17RC IL18RAP IL1A IL32 IL4R ILF3 ILK INF2 ING3 ING4 INKA2 INPP4B INPP5F INPP5K INPPL1 INSIG1 INSIG2 INTS3 INTS5 INTS8 IQCB1 IQSEC3 IRAG2 IRAK4 IRF9 IRS2 IRX5 ISOC2 IST1 ISYNA1 ITCH ITGA10 ITGA4 ITGA8 ITGAV ITGB1BP1 ITM2B ITPK1 ITPKC ITPR2 ITPRID2 IZUMO4 JADE1 JADE2 JAG2 JAM3 JCAD JMJD4 JPT1 JRKL JUN JUNB KANK1 KAT5 KAT8 KATNBL1 KATNIP KCNA1 KCNA5 KCNAB2 KCNB1 KCND1 KCNH6 KCNIP2 KCNJ2 KCNJ6 KCNJ9 KCNMB2 KCNN1 KCNN3 KCNQ2 KCTD15 KCTD17 KCTD2 KCTD5 KDELR2 KDELR3 KDM5A KDM5B KDM6A KDM6B KDM7A KDM8 KDR KERA KHDC4 KHDRBS2 KIAA0319L KIAA0753 KIAA0930 KIF11 KIF17 KIF18B KIF22 KIF23 KIF2C KIF5C KIFAP3 KLF2 KLF4 KLHDC2 KLHDC4 KLHL20 KLHL21 KLHL26 KLHL36 KLHL4 KLHL9 KLK11 KLK6 KLRB1 KNTC1 KPNB1 KRT10 KRT14 KRT2 KRT37 KRT6A LAGE3 LAMB4 LAMC1 LAMTOR5 LANCL1 LAPTM5 LASP1 LBP LBR LCK LCP2 LDLR LDOC1 LEMD3 LGALS8 LGALSL LGI1 LHX2 LIG1 LILRA4 LILRA5 LILRB5 LIN37 LIN7B LIPA LLGL1 LMBR1L LMBRD1 LMOD1 LONRF3 LOXL1 LPAR6 LPCAT4 LPIN2 LPL LPXN LRBA LRIG2 LRP12 LRP5 LRRC14 LRRC2 LRRC20 LRRC59 LSM3 LSM4 LSR LTB LTBP1 LTBR LTF LY96 LYN LYPLA2 LYRM1 LYVE1 MAB21L1 MACROD1 MADD MAEA MAFB MAFF MAG MAK MAK16 MAL MALT1 MAMLD1 MAN1A1 MAN2A2 MAN2C1 MANBA MANF MAP2K5 MAP2K7 MAP3K4 MAP3K7 MAP4K3 MAP7 MAP7D1 MAP9 MAPK1 MAPK10 MAPK1IP1L MAPK7 MAPK8IP1 MAPK8IP2 MAPKAPK5 MARCKSL1 MAST2 MATN2 MAU2 MAX MBD1 MBNL1 MBOAT7 MC4R MCC MCCC1 MCM3 MCOLN1 MCTP2 MDH2 MDN1 ME1 ME2 MEAF6 MED1 MED12 MED16 MED17 MED18 MED24 MEF2C MEGF9 MELK MEPCE MET METTL17 METTL2B METTL3 METTL4 METTL8 MFNG MFSD6 MGAT1 MGAT3 MGAT4C MIA3 MICAL2 MICAL3 MIIP MILR1 MINDY1 MKI67 MKLN1 MKNK1 MKS1 MLEC MLLT11 MLXIP MLXIPL MMP1 MMP2 MNX1 MOCS1 MOGS MOK MON1B MORC2 MOSPD1 MPP2 MPPED2 MPRIP MPV17 MRPL17 MRPL19 MRPL20 MRPL22 MRPL3 MRPL42 MRPL49 MRPL58 MRPS16 MRPS18B MRPS30 MRPS31 MRPS33 MRPS34 MRPS7 MS4A6A MSH2 MSH3 MSMO1 MSRA MTCH2 MTF2 MTHFD2 MTHFS MTMR3 MTO1 MTPAP MTREX MTSS1 MVD MVP MX1 MXD1 MXI1 MYBL2 MYC MYCBP2 MYCT1 MYDGF MYLK3 MYO16 MYO1E MYO5C N4BP1 N4BP3 NACAD NAP1L1 NAPA NARS2 NAT10 NBEA NCAPG NCAPG2 NCAPH NCAPH2 NCF2 NCF4 NCOA2 NCS1 NDRG2 NDUFB3 NECAB2 NECAP2 NECTIN2 NEK11 NEK4 NEK9 NELFE NELL2 NEO1 NEU1 NEU3 NEUROD2 NEUROD6 NFAT5 NFATC3 NFATC4 NFE2 NFE2L1 NFIL3 NFKB2 NFKBIB NFKBIE NFKBIL1 NGF NHEJ1 NHLH1 NID2 NIPA2 NIPSNAP1 NIT2 NLE1 NLGN3 NME4 NMI NNT NOD2 NOL9 NOLC1 NONO NOP10 NOP16 NOS3 NOSIP NOTCH1 NOVA2 NPAT NPEPPS NPL NPR1 NPR2 NPRL2 NQO1 NR0B2 NR1H2 NR3C1 NR4A1 NR4A3 NR6A1 NRDC NRF1 NRIP2 NRL NRXN3 NSA2 NSDHL NSFL1C NSUN3 NTRK2 NUBPL NUFIP1 NUP153 NUP160 NUP210 NUP37 NUP43 NUP54 NUP62 NUP85 NUP88 NUP93 NUSAP1 NXPH4 ODF2 OGDH OGDHL OGFOD2 OIP5 OLFML3 OMD OPA1 OR10H3 ORAI2 ORC1 ORM1 ORMDL2 OSBPL2 OSBPL8 OSTM1 OVOL1 OXCT1 OXTR P2RX7 P3H3 P3H4 P4HA2 P4HTM PA2G4 PABPC4 PACSIN2 PACSIN3 PADI2 PAFAH1B3 PAK5 PALB2 PAN2 PANK3 PARM1 PARP3 PATZ1 PBK PBX2 PBXIP1 PCBD1 PCBP1 PCCA PCDHA9 PCM1 PCMT1 PCSK1N PDCD10 PDCD11 PDCD1LG2 PDE1B PDE4A PDE6D PDE7B PDE8B PDE9A PDGFA PDGFRL PDHX PDIA2 PDIA4 PDIA5 PDLIM2 PDYN PDZD7 PDZRN3 PEBP1 PECR PEX11A PEX13 PEX16 PEX3 PFAS PFKFB2 PFKL PFKP PGD PGGHG PGK1 PGM1 PGRMC1 PHACTR2 PHACTR4 PHB1 PHF1 PHF3 PHGDH PHKB PHKG2 PHLDA1 PHLDA2 PHLPP1 PHYH PHYHIP PI4KA PIAS2 PIERCE1 PIGB PIGK PIGP PIGZ PIK3R3 PIK3R4 PIKFYVE PINK1 PIP4K2B PITRM1 PKD1 PKD2 PLA2G15 PLAC8 PLAG1 PLAU PLCB3 PLCH2 PLCL1 PLEKHA2 PLEKHA6 PLEKHF1 PLEKHG6 PLEKHJ1 PLK2 PLN PLOD1 PLOD3 PLPBP PLPP1 PLPP3 PLS1 PLS3 PLSCR1 PLSCR3 PLXNB3 PMPCA PMPCB PMVK PNKP PNMA1 PNMT PNRC1 PODXL2 POLA2 POLD1 POLD4 POLE POLE2 POLR1C POLR2D POLR2G POLR3C POLR3K POM121 POMP POP1 POP5 POPDC2 POSTN POU6F1 PPA1 PPARA PPAT PPFIA2 PPFIA4 PPIA PPIE PPIF PPIH PPIP5K2 PPM1B PPM1G PPOX PPP1CC PPP1R12A PPP1R13L PPP1R14B PPP1R15A PPP2R1A PPP2R5C PRAMEF10 PRC1 PRCC PRCP PRDM4 PRDX1 PRELP PRKAG1 PRKAG2 PRKAR1A PRKAR2A PRKCD PRKCH PRKCQ PRKCSH PRKCZ PRKG1 PRKX PRLR PRMT1 PRMT5 PROS1 PRPF18 PRPF19 PRPF3 PRPF40A PRPS2 PRR15L PRSS16 PRUNE1 PSD PSEN2 PSG2 PSMA3 PSMA4 PSMB3 PSMB7 PSMB9 PSMC2 PSMD10 PSMD6 PSMD8 PSMD9 PSME3 PSMG1 PSTPIP1 PTBP2 PTCD2 PTCH2 PTDSS1 PTDSS2 PTGS1 PTK2 PTK2B PTMA PTPA PTPN1 PTPN12 PTPN22 PTPN6 PTPN7 PTPRB PTPRC PTPRT PTPRZ1 PTTG1 PUM3 PUS3 PXMP2 PYGL QRICH1 R3HCC1 R3HCC1L RAB11FIP2 RAB1A RAB23 RAB27A RAB31 RAB33B RAB3A RAB4A RAB4B RAB5B RAB6B RABEP1 RABIF RACGAP1 RAD51AP1 RAD51C RAD52 RAD9A RAI14 RALA RALB RALGAPB RALGDS RALYL RAMP1 RANBP10 RANBP3 RAP1GAP RAPGEF4 RARS1 RASA1 RASGRP3 RASL12 RB1 RBCK1 RBKS RBL2 RBM25 RBM28 RBM39 RBM42 RBM8A RBMS1 RBMX RDH11 REEP2 RELB REM1 RENBP REPIN1 REST RETREG3 REX1BD RFC1 RFC3 RFWD3 RFXANK RHBDD3 RHBDL1 RHEB RHOT1 RIGI RLF RNASEH1 RNASEH2A RNASEL RNF115 RNF122 RNF125 RNF146 RNF2 RNF25 RNF4 RNGTT RNMT ROBO1 ROBO3 ROGDI ROR2 RP2 RPA1 RPA4 RPGR RPH3A RPL12 RPL18 RPL19 RPL26 RPL27 RPL35 RPL35A RPL36AL RPL4 RPLP2 RPN1 RPN2 RPP14 RPP30 RPP38 RPS21 RPS27L RPS6KA5 RPUSD2 RRAGD RRM1 RRP15 RRP8 RRP9 RRS1 RSBN1 RSF1 RSPH14 RSRC2 RSRP1 RUVBL1 RXYLT1 RYR3 S100A11 S100A13 S100A2 S100A5 S1PR1 S1PR5 SAC3D1 SAMD4B SAP30L SAR1B SARDH SCAF8 SCAMP5 SCAPER SCARB1 SCCPDH SCD SCEL SCLY SCN3B SCPEP1 SCRN3 SDC1 SDC4 SDF2 SDHB SDHC SDR39U1 SEC13 SEC14L5 SEC24A SEC24D SEC61A1 SECISBP2L SEH1L SELENBP1 SELL SEMA4F SENP6 SENP7 SERBP1 SERINC1 SERINC3 SERPINA5 SERPINB1 SERPINB6 SERPINI1 SESN1 SETD1A SETD4 SETD6 SETDB1 SF1 SF3B3 SFN SFRP1 SFT2D2 SGCB SGCD SGK2 SH2B2 SH2D3A SH3BGR SH3BP5 SH3GLB1 SHARPIN SHC1 SHLD2 SHMT2 SHOC2 SIGLEC1 SIGLEC7 SIGLEC8 SIGLEC9 SIM1 SIRT4 SIT1 SKI SKIC8 SLBP SLC11A2 SLC12A2 SLC15A1 SLC15A2 SLC15A3 SLC16A4 SLC16A6 SLC1A4 SLC1A5 SLC24A2 SLC25A1 SLC25A10 SLC25A12 SLC25A13 SLC25A15 SLC25A32 SLC25A4 SLC25A44 SLC26A2 SLC27A2 SLC27A3 SLC28A3 SLC2A4RG SLC2A6 SLC31A2 SLC35A3 SLC35E2B SLC36A1 SLC37A4 SLC38A7 SLC3A2 SLC52A1 SLC5A1 SLC61A1 SLC6A11 SLC6A12 SLC6A8 SLC6A9 SLC7A10 SLC7A6 SLC7A7 SLC8A2 SLC9A7 SLCO2B1 SLCO4A1 SLIRP SLK SMAD3 SMARCAL1 SMARCB1 SMARCC1 SMC2 SMC4 SMCHD1 SMG1 SMPD1 SMPD3 SMS SMU1 SNAI2 SNAP25 SNCG SNRNP25 SNRNP40 SNRNP70 SNRPD1 SNRPD3 SNRPF SNTB2 SNU13 SNX11 SNX13 SNX24 SNX27 SNX6 SOCS2 SOD2 SORD SORL1 SOX13 SOX2 SP110 SP4 SPAG4 SPAG5 SPAG7 SPAG9 SPATA20 SPCS1 SPDL1 SPIDR SPP1 SPRY4 SPTBN5 SPX SQOR SQSTM1 SRCAP SREBF2 SRM SRP14 SRP72 SRPRA SRPX SRRM2 SRSF3 SRSF7 SSBP1 SSBP2 SSBP3 SSR1 SSR2 SSRP1 ST3GAL5 ST3GAL6 ST6GALNAC2 ST7 ST8SIA1 ST8SIA3 STAB1 STAP2 STARD5 STEAP3 STEEP1 STIMATE STK10 STK24 STK3 STMN1 STOM STRAP STX12 STX1A STX3 STXBP1 STXBP5L SUGCT SUGP1 SULF1 SULT4A1 SUMO3 SUN1 SUPT16H SUPT3H SUPT4H1 SUPT7L SURF1 SUV39H1 SV2B SWAP70 SYBU SYF2 SYK SYN1 SYNCRIP SYNE2 SYNGR3 SYNJ2BP TACC3 TADA3 TAF13 TAF5L TAOK2 TAP1 TATDN2 TBC1D17 TBC1D30 TBC1D31 TBC1D4 TBC1D5 TBC1D8B TBC1D9 TBCA TBCB TBCCD1 TBL1X TBL2 TBP TBPL1 TBR1 TBX1 TBX21 TBX5 TBX6 TBXA2R TCAF1 TCEA2 TCERG1 TCF21 TCF3 TCIM TCN1 TCP11L1 TCTN1 TDP1 TEF TEKT2 TERF2IP TERT TESK2 TEX10 TEX14 TEX261 TF TFAP2A TFE3 TFF3 TFPT TGFB3 TGFBR2 THEMIS2 THNSL2 THOC6 TIE1 TIMM8A TIMM9 TIMP4 TIPARP TIPIN TJP1 TJP3 TK1 TLCD3A TLN1 TLR1 TLR3 TLR4 TLR8 TM9SF4 TMBIM1 TMCC2 TMCO1 TMED10 TMED2 TMED5 TMED9 TMEFF1 TMEM109 TMEM11 TMEM120B TMEM147 TMEM158 TMEM161A TMEM165 TMEM187 TMEM214 TMEM258 TMEM259 TMEM41B TMEM50A TMEM53 TMEM8B TMEM97 TMEM9B TMUB2 TMX2 TNC TNFAIP1 TNFAIP2 TNFAIP3 TNFRSF11A TNFRSF17 TNFSF14 TNNT3 TNPO1 TOMM34 TOP2A TOP3B TOR3A TP53 TP73 TPM2 TPST2 TPX2 TRAF3 TRAF3IP3 TRAK2 TRAM2 TRANK1 TRAP1 TRAPPC10 TRAPPC2 TRAPPC3 TRIB1 TRIM2 TRIM24 TRIM28 TRIM32 TRIM46 TRMO TRMT1L TRNAU1AP TROAP TRPC6 TRPM1 TSC22D2 TSC22D3 TSGA10 TSKU TSN TSNAX TSPAN1 TSPAN13 TSPAN6 TSPAN8 TSPO TSPYL1 TSPYL2 TSR1 TSSC4 TTC1 TTC22 TTC3 TTF2 TTLL1 TTPAL TUBA8 TUBB TUT4 TUT7 TVP23B TXLNA TXNDC9 U2SURP UAP1L1 UBA3 UBAC1 UBAP2L UBE2A UBE2C UBE2L6 UBE2M UBE2N UBE2S UBE3B UBE4A UBL4A UBL5 UBQLN2 UBR7 UBXN4 UCN UEVLD UGCG UGDH UNC13A UNC5C UNG UPF3A UPK1A UQCC1 UQCRH USB1 USF2 USP1 USP20 USP22 USP27X USP34 USP47 USP6NL USP7 USPL1 UST UTP11 UTP20 UTP3 UVRAG VANGL1 VAPB VASH1 VAV3 VCP VCPKMT VDR VGLL4 VIPAS39 VIPR1 VKORC1 VLDLR VNN2 VPS11 VPS39 VPS41 VPS54 VTN WAPL WASF3 WASL WBP4 WDCP WDR1 WDR12 WDR26 WDR3 WDR43 WDR44 WDR46 WDR47 WDR48 WDR7 WDTC1 WHR1 WIF1 WIPF2 WIPI1 WNT6 WRAP73 WSB1 WSB2 WTAP XBP1 XPC XPO7 YARS1 YEATS4 YES1 YIPF1 YIPF6 YOD1 YPEL5 YTHDF3 YY1AP1 ZBED5 ZBTB16 ZBTB18 ZBTB22 ZBTB3 ZBTB44 ZC2HC1C ZC3H13 ZDHHC11 ZDHHC7 ZER1 ZFP2 ZFP36 ZHX2 ZHX3 ZKSCAN3 ZKSCAN5 ZKSCAN7 ZMYND8 ZNF106 ZNF112 ZNF124 ZNF132 ZNF143 ZNF154 ZNF184 ZNF202 ZNF211 ZNF222 ZNF226 ZNF235 ZNF239 ZNF264 ZNF268 ZNF273 ZNF274 ZNF276 ZNF280D ZNF3 ZNF302 ZNF354A ZNF365 ZNF415 ZNF419 ZNF423 ZNF432 ZNF440 ZNF446 ZNF451 ZNF467 ZNF473 ZNF500 ZNF510 ZNF550 ZNF557 ZNF576 ZNF586 ZNF589 ZNF593 ZNF609 ZNF629 ZNF667 ZNF669 ZNF688 ZNF770 ZNHIT2 ZPR1 ZSCAN18 ZSCAN31 ZSCAN32 ZWILCH
